Paper: PMC4803056
Source: Rummagene, which extracts columns of genes from supplementary tables. Genes are given as human symbols even where the study used another organism, and not in the table's order.

Column: supp_30.6.718_Supp_Dataset_1.xlsx-Two-step-Sample
Caption: Supplemental Material
Genes (131): DDX47, EBNA1BP2, EXOSC7, RPLP0, NHP2, GAR1, PEX5, UTP11, UTP25, WDR46, RPS15, PDCD11, RPL39, NOP16, MRTO4, RPS27A, RRP9, UTP15, IMP3, PES1, RPL28, GFM1, POP1, DDX52, RRS1, MPHOSPH10, UTP23, SNU13, PNO1, FPR3, NOL6, HEATR1, BMS1, WDR12, NOP2, EXOSC6, RPS3, EXOSC4, PUM3, RPL36A, MAK16, NOP56, NGDN, LRP1, NIP7, RCL1, RPL29, RPS13, REXO4, URB1, UTP20, UTP4, RPL35A, UTP18, PWP1, FAF1, KRR1, POP5, KRI1, NSA2, RPH3AL, RPL27A, RPL5, DNTTIP2, RPL18A, PWP2, RPL10, AATF, UTP3, WDR43, DHX16, RPLP1, RSL24D1, PPAN, WDR36, RPL38, RPS12, SCARF2, EXOSC8, RPS5, RPL23A, NOP9, NOP10, RPF2, DIS3, TBL3, RPL32, FCF1, PAK1IP1, NOB1, ESF1, NSMCE3, MDN1, EXOSC9, POP7, RPS20, HAS1, SLX9, NOP58, RBM28, EMG1, DCLRE1A, EXOSC5, UTP6, SBDS, RRP1, RSL1D1, RPL3, MBD5, RRP36, EXOSC10, NOP14, SRFBP1, RPF1, SOFU1, RPL30, EXOSC3, RPL13A, DKC1, RPL7A, RPS2, GTPBP4, RPL37A, RRP12, EXOSC1, IMP4, NOP53, RRP15, DHX15, URB2, POP4

Column: supp_30.6.718_Supp_Dataset_1.xlsx-One-step-Sample
Caption: Supplemental Material
Genes (133): FCF1, DHX16, NOB1, RPL10, RPS5, DHX15, EXOSC8, RRP12, RPS12, RPL38, RPF2, UTP3, RPS2, DIS3, NGDN, PNO1, EXOSC3, RRP15, RPS15, MDN1, GTPBP4, DNTTIP2, WDR12, EXOSC4, NSA2, MBD5, PUM3, NOP10, NHP2, WDR43, RPS13, NOP9, UTP25, HEATR1, RASL10B, EMG1, SURF6, RRP1, RPL35A, RPS20, SRFBP1, DCLRE1A, NOP58, RPH3AL, EBNA1BP2, POP7, KRI1, URB2, LSG1, RPL7A, UTP15, RPL27A, FAF1, SOFU1, AATF, UTP4, UTP18, POP1, MPHOSPH10, SCARF2, MRTO4, RPL18A, RCL1, PEX5, EXOSC7, GFM1, RPL5, RBM28, EXOSC9, UTP11, EXOSC1, GAR1, RRS1, RRP9, UTP20, RPS27A, DDX52, PAK1IP1, REXO4, RPL37A, EXOSC6, PES1, TBL3, IMP3, RPL30, NOP2, NXF1, POP5, RPL32, UTP6, PDCD11, KRR1, MAK16, RPL13A, NSMCE3, NOP16, PWP1, RPL28, RPLP0, EXOSC5, EXOSC10, NIP7, UTP23, IMP4, NOP56, SNU13, RPL3, RSL24D1, NOP14, RPL29, URB1, DDX47, WDR46, HAS1, RPL23A, RRP36, SLX9, PWP2, RPL39, RPLP1, AFG2A, LRP1, DKC1, POP4, RPL36A, WDR36, RPF1, BMS1, RSL1D1, FPR3, ESF1, NOL6, RPS3
